Gene lists read by software from the paper's tables and supplementary files (Rummagene). Names were converted to human gene symbols, whatever the organism studied; row order is not kept.

Genes (22): CYP2C9, CACNA1S, TPMT, RYR1, UGT1A1, NUDT15, CYP3A5, NAT2, CYP3A4, SLCO1B1, DPYD, G6PD, CYP2C19, CYP2D6, CYP2B6, CYP1A2, ABCG2, CYP4F2, VKORC1, IFNL3, CYP2C8, CFTR
Column: fphar-16-1653999.nxml-TABLE_2-Gene_name

Genes (23): CYP3A4, CYP2C9, TPMT, RYR1, HLA-B, NAT2, CYP2C8, CYP2B6, CYP2C19, CYP4F2, CYP1A2, IFNL3, CYP2D6, UGT1A1, DPYD, ABCG2, CYP3A5, CFTR, NUDT15, G6PD, SLCO1B1, VKORC1, CACNA1S
Column: DataSheet1.pdf-0-Unnamed_0

Genes (25): NAT2, CYP3A4, CYP3A5, CYP2D6, HLA-DRB1, VKORC1, TPMT, CYP1A2, CYP2C19, G6PD, SLCO1B1, CACNA1S, NUDT15, CYP2C8, HLA-B, CYP4F2, ABCG2, CYP2B6, CYP2C9, IFNL3, DPYD, UGT1A1, RYR1, HLA-DQA1, CFTR
Column: DataSheet1.pdf-1-Gene_Name

Paper: PMC12455207
